Paper: PMC12175175
Gene lists read by software from the paper's tables and supplementary files (Rummagene). Names were converted to human gene symbols, whatever the organism studied; row order is not kept.

Column: Supplementaryfile1.docx-0-Target
Genes (19): CD38, IL3RA, CD28, KLRB1, PTGDR2, CEACAM8, CCR6, CCR7, CD14, B3GAT1, IL7R, CD4, CD27, CXCR5, NCAM1, CCR4, PTPRC, CD19, CXCR3
